Source: Rummagene, which extracts columns of genes from supplementary tables. Genes are given as human symbols even where the study used another organism, and not in the table's order.

Genes (29): HMGB1, THBS1, P4HA2, VIM, TRIM28, H1-2, FKBP1A, CSTB, DDX21, LMNB1, GAPDH, CYP51A1, GLUD1, CTSB, CCT5, LMNB2, EEF2, RPL10A, ALB, CAPZB, ANXA1, H1-5, LDLR, KRT1, PRDX1, HMOX1, PGK1, CALU, HMGCS1
Column: 41598_2022_8712_MOESM5_ESM.xlsx-S3_Table-List_of_significantly_changing_proteins_FC_1_2_LFDR_0_05_n_3_after_dose-dependent_24h_exposure_to_morphine
Caption: to have a significant change in abundance, in at least one condition (Supplementary Data **S3**)  Supplementary Information 5

Genes (194): STAU1, MYH9, PDCD4, PSMD2, CIAPIN1, RPS9, FDFT1, MAP4, FARSB, ATP5F1B, HDLBP, LSS, PSMD13, GNS, RPL27, MDH2, PDLIM5, CTNNB1, PLOD2, TGM2, KPNA6, ACTN1, ACAP1, CKAP4, GART, CCAR2, BZW1, EIF5A, CNPY2, CCT7, ABLIM1, RRAGA, ANXA6, CAPN1, CTSZ, HUWE1, HMOX1, NSFL1C, PRKDC, HSP90AA1, PSMD3, ANPEP, LUZP1, LAMC1, CTTN, HMGCS1, SBDS, ZNF428, AKAP12, GANAB, ALDH2, CLTC, CAVIN1, PRKCSH, NONO, LAMB1, P3H1, LGALS3, PDIA4, EIF3D, TUBB4B, KIF5B, MRPS34, SWAP70, PPP1CA, RPL4, MCM6, VCL, ZNF185, SRRT, PARK7, RPS16, PFKP, TUBA4B, UBA2, MCAM, EIF3G, CCN2, MTHFD1, HNRNPK, USO1, TPM2, NDUFA9, H4C1, MTCH2, ACO2, ANXA2, DCTN1, ARPC2, EEF2, LPCAT2, ATP5F1C, APEH, ARCN1, CAP1, DDX39A, GGCT, ATP6V1B2, TKT, FLNC, RPL7, XRCC5, OAT, SYNPO, CCT3, ACTN4, PHB2, SLC3A2, PABPC1, AP1B1, MACF1, CLTA, LTA4H, HPCAL1, CNOT12, CALU, PDLIM1, HSPA5, HSPA8, TJP1, PNP, CYB5R3, PPIB, DNAJC13, NUCLEOLIN, EIF2A, VCP, PSMC5, MAP1B, GSN, APMAP, NXN, FHL2, SEC24C, EHD4, HADHA, CEP170, UGP2, TMPO, EIF3A, USP5, TRIM28, NUDC, CLU, ACSS2, CCT2, ZYX, CFL1, GLOD4, CAT, HSPD1, TPM3, PRDX4, HYOU1, PBXIP1, RPL7A, PRDX1, UGGT1, XPNPEP1, CAD, YWHAZ, ADAM9, EIF4A1, MARCKSL1, PSMC2, MATR3, GLUD1, ACSL3, TUFM, SRP68, SNRPD3, RRBP1, HEXB, MCM3, PMPCB, ANXA3, PA2G4, THBS1, DPYSL3, RPS4X, PLXND1, RPL10A, PIK3C2A, TPP2, LAP3, EHD2, PCNP, LDHB, TXNRD1, VIM, DDX46, OGFR, TBCB, RNH1
Column: 41598_2022_8712_MOESM7_ESM.xlsx-S4_Table-List_of_significantly_changing_proteins_FC_1_2_LFDR_0_05_n_3_after_dose-dependent_48h_exposure_to_morphine_for_at_least_one_condition
Caption: a significant change in abundance, in at least one condition (Supplementary Data S3 and **S4**)  Supplementary Information 7

Paper: PMC8931063 (part 3 of 3)
